Paper: PMC12410970
Gene lists read by software from the paper's tables and supplementary files (Rummagene). Names were converted to human gene symbols, whatever the organism studied; row order is not kept.

Column: elife-104465-fig7-data1.pdf-0-Unnamed_1
Genes (5): BAG6, C6orf47, GPANK1, MSH5, PRB3

Column: elife-104465-fig7-data1.pdf-1-G2_1
Genes (5): BAG6, C6orf47, CLIC1, GPANK1, MSH5
